Gene lists read by software from the paper's tables and supplementary files (Rummagene). Names were converted to human gene symbols, whatever the organism studied; row order is not kept.

Genes (12): ADAMTS2, C1R, CHST14, COL12A1, COL1A2, COL5A2, DSE, FKBP14, PLOD1, PRDM5, SLC39A13, ZNF469
Column: 13006_2021_Article_442.nxml--Protein_involved
Caption: cause physiologic and functional obstacles to breastfeeding for mothers with EDS. Currently, there are **1**  Phenotypic presentation of EDS subtypes pertinent to lactationCOL5A1TNXBCOL1A2COL3A1UnknownCOL1A1ADAMTS-2LH1ZNF469β4GALT7D4ST1Type XII collagenC1r

Genes (8): CHST14, COL1A1, COL1A2, COL3A1, COL5A1, PLOD1, TNXB, ZNF469
Column: 13006_2021_Article_442.nxml--Genetic_basis

Paper: PMC8725515
